Paper: PMC1904203
Source: Rummagene, which extracts columns of genes from supplementary tables. Genes are given as human symbols even where the study used another organism, and not in the table's order.

Column: 1471-2164-8-166-S8.xls-Sheet1-Predicted_brain_targets
Caption: high-throughput approach to introduce insertional mutations and generate loss-of-function alleles in embryonic stem cells [2**8**]  Additional file 8Phenotypic data for the refined list of predicted target genes of miR-199a/199b/214. Complete phenotypic data extracted from IGTC for the refined list of predicted target genes of miR-199a/199b/214  Click here for file
Genes (52): ABR ADAR ADNP ARHGAP1 BCL2L2 BCL6 CACNA1A CACNB2 CDC42 CDS2 CIT CLCN6 CNTNAP1 DICER1 GRK2 GSK3B HIP1 IFNAR2 IP6K1 KIF1B KLC1 MAP2K4 MARCHF7 MECP2 MTMR3 NCAM1 NCOA1 NCOA2 NEURL1 NFE2L1 NFKB1 NLK NPTXR NRXN2 NTRK2 PEX14 PRKCA PSEN1 PXN RAB26 SCN2B SEMA4D SLC4A5 SLC6A1 SLC6A15 SPTBN2 STAT1 STX1A TNFRSF1B TOLLIP UBP1 VAMP1

Column: 1471-2164-8-166.nxml--Host_Gene
Caption: the host gene and the miRNAs are transcribed from the same strand of DNA; (**2**)  Correlation of expression patterns in human normal tissues between intronic miRNAs and their host genesMCM7PANK1EGFL7R3HDM1ARPP-21PDE2AAIP2COPZ1GPC1PTK2SMC4L1ZNF265CLCN5TLN2HOXA9TRPM3MYH6TRPM1GABRELPPNFYCARRB1SREBF2MESTAATKRNF130EVLGRID1
Genes (28): ARPP21 ARRB1 CLCN5 COPZ1 EGFL7 EVL GABRE GPC1 GRID1 HOXA9 LMTK1 LPP MCM7 MEST MYH6 NFYC PANK1 PDE2A PTK2 R3HDM1 RNF130 SMC4 SREBF2 TLN2 TRPM1 TRPM3 WWP2 ZRANB2
